Source: Rummagene, which extracts columns of genes from supplementary tables. Genes are given as human symbols even where the study used another organism, and not in the table's order.

Genes (219): ABL1, AKT1, AKT2, AKT3, ALK, AMER1, APC, AR, ARAF, ARFRP1, ARID1A, ASXL1, ATM, ATR, ATRX, AURKA, AXIN1, AXL, BAP1, BARD1, BCL2, BCL2L2, BCOR, BCORL1, BRAF, BRCA1, BRCA2, BRD4, BRIP1, CARD11, CASP8, CBFB, CBL, CCND1, CCND2, CCND3, CCNE1, CD274, CDC73, CDH1, CDK12, CDK4, CDK6, CDK8, CDKN1B, CDKN2A, CDKN2B, CDKN2C, CEBPA, CHEK1, CHEK2, CIC, CREBBP, CRKL, CSF1R, CTCF, CTNNA1, CTNNB1, CUL4A, DAXX, DDR2, DIS3, DNMT3A, EGFR, EMSY, EP300, EPHA3, EPHB1, ERBB2, ERBB3, ERBB4, ESR1, ETV6, EZH2, FANCA, FANCC, FANCG, FANCL, FAS, FBXW7, FGF10, FGF12, FGF14, FGF19, FGF23, FGF3, FGF4, FGF6, FGFR1, FGFR2, FGFR3, FGFR4, FLCN, FLT1, FLT3, GATA3, GID4, GNAS, HGF, HNF1A, HRAS, IDH1, IDH2, IGF1R, IKBKE, IKZF1, INPP4B, IRS2, JAK1, JAK2, JAK3, JUN, KDM5A, KDM5C, KDM6A, KDR, KEAP1, KIT, KLHL6, KMT2A, KMT2D, MAP2K1, MAP2K4, MAP3K1, MAP3K13, MCL1, MDM2, MDM4, MED12, MEN1, MET, MITF, MLH1, MPL, MRE11, MSH2, MSH6, MTOR, MUTYH, MYC, MYCL, MYCN, MYD88, NBN, NF1, NF2, NFE2L2, NFKBIA, NKX2-1, NOTCH1, NOTCH2, NOTCH3, NPM1, NRAS, NTRK1, NTRK3, PALB2, PARP1, PAX5, PBRM1, PDCD1LG2, PDGFRA, PDGFRB, PIK3C2G, PIK3CA, PIK3R1, PMS2, PPP2R1A, PRDM1, PRKAR1A, PTCH1, PTEN, PTPN11, RAD51, RAD51B, RAD51C, RAD51D, RAD54L, RAF1, RARA, RB1, REL, RET, RICTOR, RNF43, ROS1, RPTOR, SDHA, SDHB, SDHC, SETD2, SF3B1, SMAD2, SMAD4, SMARCA4, SMARCB1, SMO, SOX2, SPEN, SPOP, SRC, STAG2, STAT3, STK11, SUFU, TBX3, TET2, TGFBR2, TNFAIP3, TNFRSF14, TP53, TSC1, TSC2, U2AF1, VHL, WT1, XPO1, ZNF217, ZNF703
Column: 41698_2022_334_MOESM2_ESM.xlsx-Supplemental_Table_5-Supplemental_Table_5_Patterns_of_gene_co-occurrence_and_mutual_exclusivity_with_KRAS_in_Non-Sq_NSCLC
Caption: adult patients with cancer were submitted for testing during routine clinical care from December 20**1**  Supplemental tables

Genes (208): ABL1, AKT1, AKT2, ALK, AMER1, APC, AR, ARAF, ARFRP1, ARID1A, ASXL1, ATM, ATR, ATRX, AURKA, AXIN1, AXL, BAP1, BARD1, BCL2, BCL2L2, BCL6, BCOR, BCORL1, BRAF, BRCA1, BRCA2, BRD4, BRIP1, CARD11, CASP8, CBFB, CBL, CCND1, CCND2, CCND3, CCNE1, CD274, CD79A, CDC73, CDH1, CDK12, CDK4, CDK6, CDK8, CDKN1B, CDKN2A, CDKN2B, CDKN2C, CEBPA, CHEK1, CHEK2, CIC, CREBBP, CRKL, CSF1R, CTCF, CTNNA1, CTNNB1, CUL4A, DAXX, DDR2, DIS3, DNMT3A, EGFR, EMSY, EP300, EPHA3, EPHB1, ERBB2, ERBB3, ERBB4, ESR1, ETV6, EZH2, FANCA, FANCC, FANCG, FANCL, FAS, FBXW7, FGF10, FGF12, FGF14, FGF19, FGF23, FGF3, FGF4, FGF6, FGFR1, FGFR2, FGFR3, FGFR4, FLCN, FLT1, FLT3, GATA3, GNAS, HGF, HNF1A, HRAS, IDH1, IDH2, IGF1R, IKZF1, INPP4B, IRS2, JAK1, JAK2, JAK3, KDM5A, KDM5C, KDM6A, KDR, KEAP1, KIT, KLHL6, KMT2A, KMT2D, MAP2K1, MAP2K4, MAP3K1, MAP3K13, MCL1, MDM2, MDM4, MED12, MEN1, MET, MITF, MLH1, MRE11, MSH2, MSH6, MTOR, MUTYH, MYC, MYCL, NBN, NF1, NF2, NFKBIA, NKX2-1, NOTCH1, NOTCH2, NOTCH3, NRAS, NTRK1, NTRK3, PALB2, PAX5, PBRM1, PDCD1LG2, PDGFRA, PDGFRB, PIK3C2G, PIK3CA, PIK3R1, PMS2, PPP2R1A, PRDM1, PRKAR1A, PTCH1, PTEN, PTPN11, RAD51, RAD51B, RAD51C, RAD51D, RAD54L, RAF1, RB1, REL, RET, RICTOR, RNF43, ROS1, RPTOR, SDHA, SDHC, SETD2, SF3B1, SMAD2, SMAD4, SMARCA4, SMARCB1, SMO, SOX2, SPEN, SRC, STAG2, STAT3, STK11, SUFU, TBX3, TET2, TGFBR2, TNFAIP3, TNFRSF14, TP53, TSC1, TSC2, U2AF1, VHL, WT1, XPO1, ZNF217, ZNF703
Column: 41698_2022_334_MOESM2_ESM.xlsx-Supplemental_Table_6-Supplemental_Table_6_Patterns_of_gene_co-occurrence_and_mutual_exclusivity_with_KRAS_in_CRC
Caption: adult patients with cancer were submitted for testing during routine clinical care from December 20**1**  Supplemental tables

Genes (189): ABL1, AKT1, AKT2, ALK, AMER1, APC, AR, ARAF, ARFRP1, ARID1A, ASXL1, ATM, ATR, ATRX, AURKA, AXIN1, AXL, BAP1, BARD1, BCL2L2, BCOR, BCORL1, BRAF, BRCA1, BRCA2, BRD4, BRIP1, CARD11, CASP8, CBL, CCND1, CCND2, CCND3, CCNE1, CD274, CDC73, CDH1, CDK12, CDK4, CDK6, CDK8, CDKN1B, CDKN2A, CDKN2B, CHEK2, CIC, CREBBP, CRKL, CSF1R, CTCF, CTNNA1, CTNNB1, CUL4A, DIS3, DNMT3A, EGFR, EMSY, EP300, EPHA3, EPHB1, ERBB2, ERBB3, ERBB4, ESR1, ETV6, EZH2, FANCA, FANCC, FANCG, FANCL, FAS, FBXW7, FGF10, FGF12, FGF14, FGF19, FGF23, FGF3, FGF4, FGF6, FGFR1, FGFR2, FGFR3, FGFR4, FLCN, FLT1, FLT3, GATA3, GNAS, HGF, IDH1, IDH2, IGF1R, IKZF1, INPP4B, IRS2, JAK2, KDM5A, KDM5C, KDM6A, KDR, KEAP1, KIT, KLHL6, KMT2A, KMT2D, MAP2K1, MAP2K4, MAP3K1, MAP3K13, MCL1, MDM2, MDM4, MED12, MET, MITF, MLH1, MRE11, MSH2, MSH6, MTOR, MUTYH, MYC, MYCL, NBN, NF1, NF2, NFKBIA, NKX2-1, NOTCH1, NOTCH2, NOTCH3, NRAS, NTRK1, NTRK3, PALB2, PAX5, PBRM1, PDCD1LG2, PDGFRA, PDGFRB, PIK3C2G, PIK3CA, PIK3R1, PMS2, PPP2R1A, PRDM1, PRKAR1A, PTCH1, PTEN, PTPN11, RAD51B, RAD51C, RAD51D, RAD54L, RAF1, RB1, REL, RET, RICTOR, RNF43, ROS1, SDHA, SETD2, SF3B1, SMAD2, SMAD4, SMARCA4, SMARCB1, SMO, SOX2, SPEN, SRC, STAG2, STK11, SUFU, TBX3, TET2, TGFBR2, TNFAIP3, TP53, TSC1, TSC2, U2AF1, VHL, WT1, XPO1, ZNF217, ZNF703
Column: 41698_2022_334_MOESM2_ESM.xlsx-Supplemental_Table_6-Unnamed_7
Caption: adult patients with cancer were submitted for testing during routine clinical care from December 20**1**  Supplemental tables

Genes (117): AKT2, AMER1, APC, ARID1A, ASXL1, ATM, ATR, AURKA, AXL, BAP1, BCOR, BCORL1, BRAF, BRCA1, BRCA2, BRIP1, CASP8, CBL, CCND1, CCND2, CCND3, CCNE1, CDH1, CDK12, CDK4, CDK6, CDKN2A, CDKN2B, CHEK2, CIC, CREBBP, CRKL, CTCF, CTNNB1, DNMT3A, EGFR, EP300, EPHA3, EPHB1, ERBB2, ERBB3, ERBB4, FANCA, FANCC, FANCG, FBXW7, FGF12, FGF19, FGF23, FGF3, FGF4, FGF6, FGFR1, FGFR2, FGFR3, FLCN, GID4, GNAS, HGF, JAK2, KDM5A, KDM5C, KDM6A, KEAP1, KMT2D, MAP2K1, MAP2K4, MAP3K13, MCL1, MDM2, MEN1, MET, MLH1, MSH2, MSH6, MUTYH, MYC, MYCL, NBN, NF1, NF2, NFKBIA, NOTCH1, NOTCH2, NOTCH3, NRAS, NTRK1, PALB2, PAX5, PBRM1, PIK3CA, PIK3R1, PMS2, PTCH1, PTEN, RAD51C, RAF1, RB1, RET, RICTOR, RNF43, SDHA, SETD2, SF3B1, SMAD2, SMAD4, SMARCA4, SMARCB1, SPEN, STK11, TET2, TGFBR2, TP53, TSC2, U2AF1, ZNF217, ZNF703
Column: 41698_2022_334_MOESM2_ESM.xlsx-Supplemental_Table_7-Supplemental_Table_7_Patterns_of_gene_co-occurrence_and_mutual_exclusivity_with_KRAS_in_PDAC
Caption: adult patients with cancer were submitted for testing during routine clinical care from December 20**1**  Supplemental tables

Genes (176): ABL1, AKT1, AKT2, AKT3, ALK, AMER1, APC, ARAF, ARFRP1, ARID1A, ASXL1, ATM, ATR, ATRX, AURKA, AXL, BAP1, BARD1, BCOR, BCORL1, BRAF, BRCA1, BRCA2, BRD4, BRIP1, CASP8, CBFB, CBL, CCND1, CCND2, CCND3, CCNE1, CD274, CD79A, CDC73, CDH1, CDK12, CDK4, CDK6, CDKN1B, CDKN2A, CDKN2B, CHEK1, CHEK2, CIC, CREBBP, CRKL, CTCF, CTNNA1, CTNNB1, CUL4A, DNMT3A, EGFR, EMSY, EP300, EPHA3, EPHB1, ERBB2, ERBB3, ERBB4, ESR1, EZH2, FANCA, FANCC, FANCG, FAS, FBXW7, FGF10, FGF12, FGF14, FGF19, FGF23, FGF3, FGF4, FGF6, FGFR1, FGFR2, FGFR3, FLCN, FLT3, GATA3, GNAS, HGF, HNF1A, HRAS, IGF1R, IKZF1, INPP4B, IRS2, JAK1, JAK2, KDM5A, KDM5C, KDM6A, KDR, KEAP1, KIT, KMT2D, MAP2K1, MAP2K4, MAP3K1, MAP3K13, MCL1, MDM2, MDM4, MED12, MEN1, MET, MLH1, MRE11, MSH2, MSH6, MTOR, MUTYH, MYC, MYCL, MYCN, NBN, NF1, NF2, NFE2L2, NFKBIA, NOTCH1, NOTCH2, NOTCH3, NRAS, NTRK1, PALB2, PARP1, PAX5, PBRM1, PDGFRA, PIK3CA, PIK3R1, PMS2, PPP2R1A, PRDM1, PTCH1, PTEN, PTPN11, RAD51C, RAD54L, RAF1, RB1, RET, RICTOR, RNF43, ROS1, RPTOR, SDHA, SETD2, SF3B1, SMAD2, SMAD4, SMARCA4, SMARCB1, SMO, SOX2, SPEN, SPOP, SRC, STAG2, STK11, SUFU, TBX3, TET2, TNFAIP3, TP53, TSC1, TSC2, U2AF1, VHL, WT1, XPO1, ZNF217, ZNF703
Column: 41698_2022_334_MOESM2_ESM.xlsx-Supplemental_Table_8-Supplemental_Table_8_Patterns_of_gene_co-occurrence_and_mutual_exclusivity_with_KRAS_in_Endometrial_cancers
Caption: adult patients with cancer were submitted for testing during routine clinical care from December 20**1**  Supplemental tables

Genes (144): AKT1, AKT2, AKT3, ALK, AMER1, APC, ARAF, ARFRP1, ARID1A, ASXL1, ATM, ATR, ATRX, AURKA, AXL, BAP1, BCOR, BCORL1, BRAF, BRCA1, BRCA2, BRD4, BRIP1, CASP8, CBFB, CCND1, CCND2, CCND3, CCNE1, CD274, CDC73, CDH1, CDK12, CDK4, CDKN2A, CDKN2B, CHEK2, CIC, CREBBP, CRKL, CTCF, CTNNA1, CTNNB1, CUL4A, DNMT3A, EGFR, EMSY, EP300, EPHA3, EPHB1, ERBB2, ERBB3, ERBB4, ESR1, EZH2, FANCA, FANCC, FAS, FBXW7, FGF10, FGF12, FGF14, FGF19, FGF23, FGF3, FGF4, FGF6, FGFR1, FGFR2, FGFR3, GNAS, HGF, IGF1R, INPP4B, IRS2, JAK2, KDM5A, KDM5C, KDM6A, KDR, KEAP1, KIT, KMT2D, MAP2K4, MAP3K1, MAP3K13, MCL1, MDM2, MDM4, MED12, MET, MSH2, MSH6, MTOR, MUTYH, MYC, MYCL, MYCN, NBN, NF1, NF2, NFE2L2, NFKBIA, NOTCH1, NOTCH2, NOTCH3, NRAS, NTRK1, PALB2, PARP1, PBRM1, PDGFRA, PIK3CA, PIK3R1, PMS2, PPP2R1A, PTCH1, PTEN, PTPN11, RAF1, RB1, RICTOR, RNF43, ROS1, RPTOR, SETD2, SF3B1, SMAD2, SMAD4, SMARCA4, SOX2, SPEN, SPOP, SRC, STAG2, STK11, TET2, TP53, TSC1, TSC2, U2AF1, XPO1, ZNF217, ZNF703
Column: 41698_2022_334_MOESM2_ESM.xlsx-Supplemental_Table_8-Unnamed_7
Caption: adult patients with cancer were submitted for testing during routine clinical care from December 20**1**  Supplemental tables

Genes (157): AKT1, AKT2, ALK, AMER1, APC, ARFRP1, ARID1A, ASXL1, ATM, ATR, ATRX, AXL, BAP1, BARD1, BCL2, BCL2L2, BCOR, BCORL1, BRAF, BRCA1, BRCA2, BRD4, BRIP1, CASP8, CBL, CCND1, CCND2, CCND3, CCNE1, CD274, CDC73, CDH1, CDK12, CDK4, CDK6, CDKN2A, CDKN2B, CHEK2, CIC, CREBBP, CRKL, CSF1R, CTCF, CTNNA1, CTNNB1, CUL4A, DNMT3A, EGFR, EMSY, EP300, EPHA3, EPHB1, ERBB2, ERBB3, ERBB4, EZH2, FANCA, FANCC, FAS, FBXW7, FGF10, FGF12, FGF19, FGF23, FGF3, FGF4, FGF6, FGFR1, FGFR2, FGFR3, FLCN, GATA3, GID4, GNAS, HGF, HRAS, IGF1R, IKZF1, INPP4B, IRS2, JAK2, KDM5A, KDM5C, KDM6A, KDR, KEAP1, KIT, KMT2D, MAP2K1, MAP2K4, MAP3K1, MAP3K13, MCL1, MDM2, MDM4, MET, MLH1, MSH2, MSH6, MTOR, MUTYH, MYC, MYCL, MYCN, NBN, NF1, NF2, NFE2L2, NFKBIA, NKX2-1, NOTCH1, NOTCH2, NOTCH3, NRAS, NTRK1, PALB2, PAX5, PBRM1, PDCD1LG2, PDGFRA, PIK3CA, PIK3R1, PMS2, PRDM1, PTCH1, PTEN, RAD51B, RB1, REL, RET, RICTOR, RNF43, ROS1, SDHA, SETD2, SF3B1, SMAD2, SMAD4, SMARCA4, SMARCB1, SOX2, SPEN, SRC, STAG2, STK11, SUFU, TBX3, TET2, TGFBR2, TP53, TSC1, TSC2, U2AF1, VHL, WT1, ZNF217, ZNF703
Column: 41698_2022_334_MOESM2_ESM.xlsx-Supplemental_Table_9-Supplemental_Table_9_Patterns_of_gene_co-occurrence_and_mutual_exclusivity_with_KRAS_in_SqNSCLC
Caption: adult patients with cancer were submitted for testing during routine clinical care from December 20**1**  Supplemental tables

Genes (85): AKT2, APC, ARID1A, ASXL1, ATM, BAP1, BCOR, BCORL1, BRAF, BRCA1, BRCA2, CCND1, CCND2, CCND3, CCNE1, CDH1, CDK4, CDK6, CDKN2A, CDKN2B, CHEK2, CREBBP, CRKL, CTNNB1, DNMT3A, EGFR, EP300, EPHA3, ERBB2, ERBB3, ERBB4, FANCA, FBXW7, FGF19, FGF23, FGF3, FGF4, FGF6, FGFR2, FGFR3, GNAS, HGF, IDH1, IDH2, KDM5A, KDM6A, KEAP1, KMT2D, MAP2K1, MAP2K4, MCL1, MDM2, MDM4, MEN1, MET, MLH1, MUTYH, MYC, NF1, NF2, NFE2L2, NOTCH1, NOTCH3, NRAS, NTRK1, PALB2, PBRM1, PIK3CA, PIK3R1, PTEN, RB1, RICTOR, RNF43, SETD2, SF3B1, SMAD4, SMARCA4, STK11, TET2, TGFBR2, TP53, TSC1, U2AF1, ZNF217, ZNF703
Column: 41698_2022_334_MOESM2_ESM.xlsx-Supplemental_Table_10-Supplemental_Table_10_Patterns_of_gene_co-occurrence_and_mutual_exclusivity_with_KRAS_in_intra-hepatic_cholangiocarcinoma
Caption: adult patients with cancer were submitted for testing during routine clinical care from December 20**1**  Supplemental tables

Genes (44): APC, ARID1A, ASXL1, ATM, BCOR, BCORL1, BRAF, BRCA2, CCND1, CDK4, CDK6, CDKN2A, CDKN2B, CREBBP, CTNNB1, DNMT3A, EGFR, ERBB2, ERBB3, FBXW7, FGF19, FGF3, FGF4, GNAS, KMT2D, MAP2K1, MAP2K4, MDM2, MSH6, MYC, NF1, NRAS, PBRM1, PIK3CA, PIK3R1, PTEN, RAF1, RNF43, SMAD4, SMARCA4, STK11, TET2, TP53, ZNF217
Column: 41698_2022_334_MOESM2_ESM.xlsx-Supplemental_Table_11-Supplemental_Table_11_Patterns_of_gene_co-occurrence_and_mutual_exclusivity_with_KRAS_in_small_bowel_adenocarcinomas
Caption: adult patients with cancer were submitted for testing during routine clinical care from December 20**1**  Supplemental tables

Genes (16): APC, ARID1A, ASXL1, ATM, BRAF, FBXW7, GNAS, KDM6A, KMT2D, MYC, PIK3CA, RNF43, SMAD2, SMAD4, TGFBR2, TP53
Column: 41698_2022_334_MOESM2_ESM.xlsx-Supplemental_Table_12-Supplemental_Table_12_Patterns_of_gene_co-occurrence_and_mutual_exclusivity_with_KRAS_in_appendix_tumors
Caption: adult patients with cancer were submitted for testing during routine clinical care from December 20**1**  Supplemental tables

Genes (98): AKT2, AKT3, AMER1, APC, ARFRP1, ARID1A, ASXL1, ATM, ATR, ATRX, BAP1, BCL2L2, BCOR, BCORL1, BRAF, BRCA1, BRCA2, BRIP1, CCND1, CCND2, CCND3, CCNE1, CDK4, CDKN2A, CDKN2B, CHEK2, CIC, CREBBP, CRKL, CTNNB1, DNMT3A, EGFR, EP300, EPHA3, ERBB2, ERBB3, ERBB4, FANCA, FBXW7, FGF10, FGF19, FGF23, FGF3, FGF4, FGF6, FGFR1, GNAS, HGF, IDH1, INPP4B, JAK2, KDM5A, KDM5C, KDM6A, KDR, KEAP1, KIT, KMT2D, MAP2K4, MCL1, MDM2, MDM4, MET, MUTYH, MYC, NBN, NF1, NF2, NFE2L2, NFKBIA, NKX2-1, NOTCH1, NOTCH2, NOTCH3, NTRK1, PAX5, PBRM1, PDGFRA, PIK3CA, PIK3R1, PMS2, PTEN, RB1, RICTOR, RNF43, SETD2, SF3B1, SMAD4, SMARCA4, STAG2, STK11, TBX3, TET2, TP53, U2AF1, WT1, ZNF217, ZNF703
Column: 41698_2022_334_MOESM2_ESM.xlsx-Supplemental_Table_13-Supplementary_Table_13_Comparison_of_gene_alterations_within_the_most_frequent_KRAS_mutation_subgroups_across_different_tumor_types
Caption: adult patients with cancer were submitted for testing during routine clinical care from December 20**1**  Supplemental tables

Genes (71): AKT2, AMER1, APC, ARFRP1, ARID1A, ASXL1, ATM, ATRX, BAP1, BCOR, BCORL1, BRAF, BRCA1, BRCA2, CCND1, CCND2, CCND3, CCNE1, CDK4, CDKN2A, CDKN2B, CHEK2, CREBBP, CTNNB1, DNMT3A, EGFR, EP300, ERBB2, ERBB4, FBXW7, FGF10, FGF19, FGF3, FGF4, FGF6, GNAS, HGF, IDH1, JAK2, KDM5A, KDM5C, KDM6A, KEAP1, KMT2D, MCL1, MDM2, MET, MUTYH, MYC, NF1, NF2, NFE2L2, NFKBIA, NKX2-1, NOTCH1, PBRM1, PIK3CA, PTEN, RB1, RICTOR, RNF43, SETD2, SF3B1, SMAD4, SMARCA4, STK11, TET2, TP53, U2AF1, ZNF217, ZNF703
Column: 41698_2022_334_MOESM2_ESM.xlsx-Supplemental_Table_13-Unnamed_9
Caption: adult patients with cancer were submitted for testing during routine clinical care from December 20**1**  Supplemental tables

Genes (87): AKT1, AKT2, AMER1, APC, ARFRP1, ARID1A, ASXL1, ATM, ATR, AURKA, BCOR, BCORL1, BRAF, BRCA1, BRCA2, CASP8, CCND1, CCND2, CCND3, CDH1, CDK6, CDK8, CDKN2A, CDKN2B, CHEK2, CREBBP, CTCF, CTNNA1, CTNNB1, CUL4A, DNMT3A, EGFR, EP300, EPHA3, ERBB2, ERBB3, ERBB4, FANCA, FAS, FBXW7, FGF14, FGF19, FGF23, FGF3, FGF4, FGF6, FGFR1, FLCN, FLT3, GNAS, HGF, IDH1, IRS2, KDM5A, KDM6A, KMT2D, MAP2K4, MAP3K1, MET, MSH6, MTOR, MUTYH, MYC, NF1, NOTCH1, NOTCH3, NRAS, PBRM1, PIK3CA, PIK3R1, PPP2R1A, PTEN, RB1, RICTOR, RNF43, SETD2, SMAD2, SMAD4, SMARCA4, SRC, TBX3, TET2, TGFBR2, TP53, TSC2, ZNF217, ZNF703
Column: 41698_2022_334_MOESM2_ESM.xlsx-Supplemental_Table_13-Unnamed_18
Caption: adult patients with cancer were submitted for testing during routine clinical care from December 20**1**  Supplemental tables

Genes (99): AKT1, AKT2, AMER1, APC, ARFRP1, ARID1A, ASXL1, ATM, ATR, ATRX, AURKA, BARD1, BCOR, BCORL1, BRAF, BRCA1, BRCA2, BRIP1, CASP8, CCND2, CCND3, CDC73, CDH1, CDK12, CDK8, CDKN2A, CDKN2B, CHEK2, CIC, CREBBP, CTCF, CTNNA1, CTNNB1, CUL4A, DNMT3A, EGFR, EP300, ERBB2, ERBB3, ERBB4, FANCA, FAS, FBXW7, FGF14, FGF23, FGF6, FGFR1, FLCN, FLT3, GNAS, HGF, INPP4B, IRS2, KDM5A, KDM6A, KMT2D, MAP2K4, MAP3K1, MED12, MET, MLH1, MSH2, MSH6, MTOR, MUTYH, MYC, NBN, NF1, NOTCH1, NOTCH2, NOTCH3, PALB2, PAX5, PBRM1, PIK3CA, PIK3R1, PMS2, PPP2R1A, PTCH1, PTEN, RB1, RNF43, SETD2, SF3B1, SMAD2, SMAD4, SMARCA4, SMARCB1, SPEN, SRC, STK11, TBX3, TET2, TGFBR2, TP53, TSC1, TSC2, ZNF217, ZNF703
Column: 41698_2022_334_MOESM2_ESM.xlsx-Supplemental_Table_13-Unnamed_27
Caption: adult patients with cancer were submitted for testing during routine clinical care from December 20**1**  Supplemental tables

Genes (70): AKT2, APC, ARID1A, ASXL1, ATM, AURKA, AXL, BCOR, BRAF, BRCA1, BRCA2, BRIP1, CCND1, CCND2, CCND3, CCNE1, CDK4, CDK6, CDKN2A, CDKN2B, CHEK2, CRKL, CTNNB1, DNMT3A, EP300, EPHA3, ERBB2, ERBB3, ERBB4, FANCA, FBXW7, FGF19, FGF23, FGF3, FGF4, FGF6, FGFR1, GNAS, HGF, KDM5A, KDM6A, KEAP1, KMT2D, MAP2K4, MCL1, MDM2, MSH6, MUTYH, MYC, NBN, NF1, NOTCH3, PALB2, PBRM1, PIK3CA, PTEN, RB1, RNF43, SETD2, SF3B1, SMAD2, SMAD4, SMARCA4, STK11, TET2, TGFBR2, TP53, U2AF1, ZNF217, ZNF703
Column: 41698_2022_334_MOESM2_ESM.xlsx-Supplemental_Table_13-Unnamed_36
Caption: adult patients with cancer were submitted for testing during routine clinical care from December 20**1**  Supplemental tables

Genes (37): AKT2, ARID1A, ATM, BCOR, BRCA1, BRCA2, CCND1, CCND3, CCNE1, CDK6, CDKN2A, CDKN2B, CHEK2, DNMT3A, ERBB2, FBXW7, FGFR1, GNAS, KDM5A, KDM6A, KMT2D, MAP2K4, MDM2, MUTYH, MYC, PIK3CA, PTEN, RB1, RNF43, SF3B1, SMAD4, SMARCA4, STK11, TET2, TP53, U2AF1, ZNF703
Column: 41698_2022_334_MOESM2_ESM.xlsx-Supplemental_Table_13-Unnamed_45
Caption: adult patients with cancer were submitted for testing during routine clinical care from December 20**1**  Supplemental tables

Genes (24): ARID1A, ASXL1, ATM, BCOR, BCORL1, CCND1, CCNE1, CDKN2A, CREBBP, CTCF, CTNNB1, EP300, FBXW7, JAK1, KMT2D, MYC, NFE2L2, PIK3CA, PIK3R1, PPP2R1A, PTEN, RNF43, SPOP, TP53
Column: 41698_2022_334_MOESM2_ESM.xlsx-Supplemental_Table_13-Unnamed_54
Caption: adult patients with cancer were submitted for testing during routine clinical care from December 20**1**  Supplemental tables

Genes (18): ARID1A, ASXL1, BCOR, CCND1, CTCF, CTNNB1, FBXW7, JAK1, KMT2D, MSH6, NF1, PIK3CA, PIK3R1, PPP2R1A, PTCH1, PTEN, RNF43, TP53
Column: 41698_2022_334_MOESM2_ESM.xlsx-Supplemental_Table_13-Unnamed_63
Caption: adult patients with cancer were submitted for testing during routine clinical care from December 20**1**  Supplemental tables

Genes (313): ABL1, ABL2, ACVR1B, ADGRA2, AKT1, AKT2, AKT3, ALK, AMER1, APC, AR, ARAF, ARFRP1, ARID1A, ARID1B, ARID2, ASXL1, ATM, ATR, ATRX, AURKA, AURKB, AXIN1, AXL, BAP1, BARD1, BCL2, BCL2L1, BCL2L2, BCL6, BCOR, BCORL1, BLM, BRAF, BRCA1, BRCA2, BRD4, BRIP1, BTG1, BTK, CARD11, CBFB, CBL, CCN6, CCND1, CCND2, CCND3, CCNE1, CD274, CD79A, CD79B, CDC73, CDH1, CDK12, CDK4, CDK6, CDK8, CDKN1A, CDKN1B, CDKN2A, CDKN2B, CDKN2C, CEBPA, CHD2, CHD4, CHEK1, CHEK2, CIC, CREBBP, CRKL, CRLF2, CSF1R, CTCF, CTNNA1, CTNNB1, CUL3, CYLD, DAXX, DDR2, DICER1, DNMT3A, DOT1L, EGFR, EMSY, EP300, EPHA3, EPHA5, EPHA7, EPHB1, ERBB2, ERBB3, ERBB4, ERG, ERRFI1, ESR1, EZH2, FANCA, FANCC, FANCD2, FANCE, FANCF, FANCG, FANCL, FAS, FAT1, FBXW7, FGF10, FGF14, FGF19, FGF23, FGF3, FGF4, FGF6, FGFR1, FGFR2, FGFR3, FGFR4, FH, FLCN, FLT1, FLT3, FLT4, FOXL2, FOXP1, FRS2, FUBP1, GABRA6, GATA1, GATA2, GATA3, GATA4, GATA6, GID4, GLI1, GNA11, GNA13, GNAQ, GNAS, GRIN2A, GRM3, GSK3B, H3-3A, HGF, HNF1A, HRAS, HSD3B1, HSP90AA1, IDH1, IDH2, IGF1R, IGF2, IKBKE, IKZF1, IL7R, INHBA, INPP4B, IRF2, IRF4, IRS2, JAK1, JAK2, JAK3, JUN, KAT6A, KDM5A, KDM5C, KDM6A, KDR, KEAP1, KEL, KIT, KLHL6, KMT2A, KMT2C, KRAS, LMO1, LRP1B, LYN, LZTR1, MAGI2, MAP2K1, MAP2K2, MAP2K4, MAP3K1, MCL1, MDM2, MDM4, MED12, MEF2B, MEN1, MET, MITF, MLH1, MPL, MRE11, MSH2, MSH6, MTOR, MUTYH, MYC, MYCL, MYCN, MYD88, NF1, NF2, NFE2L2, NFKBIA, NKX2-1, NOTCH1, NOTCH2, NOTCH3, NPM1, NRAS, NSD1, NTRK1, NTRK2, NTRK3, NUP93, PAK3, PALB2, PAX5, PBRM1, PDCD1LG2, PDGFRA, PDGFRB, PDK1, PIK3C2B, PIK3CA, PIK3CB, PIK3CG, PIK3R1, PIK3R2, PLCG2, PMS2, POLD1, POLE, PPP2R1A, PRDM1, PREX2, PRKAR1A, PRKCI, PRKDC, PRKN, PRSS8, PTCH1, PTEN, PTPN11, QKI, RAC1, RAD50, RAD51, RAF1, RANBP2, RARA, RB1, RBM10, RET, RICTOR, RNF43, ROS1, RPTOR, RUNX1, RUNX1T1, SDHA, SDHB, SDHC, SDHD, SETD2, SF3B1, SLIT2, SMAD2, SMAD3, SMAD4, SMARCA4, SMARCB1, SMO, SNCAIP, SOCS1, SOX10, SOX2, SOX9, SPEN, SPOP, SPTA1, SRC, STAG2, STAT3, STAT4, STK11, SUFU, SYK, TAF1, TBX3, TENT5C, TERT, TET2, TGFBR2, TNFAIP3, TNFRSF14, TOP1, TOP2A, TP53, TSC1, TSC2, TSHR, U2AF1, VEGFA, VHL, WT1, XPO1, ZBTB2, ZNF217, ZNF703
Column: 41698_2022_334_MOESM2_ESM.xlsx-Supplemental_Table_18-Supplemental_Table_18_Genes_targeted_across_different_versions_of_the_comprehensive_genomic_profiling_assays
Caption: adult patients with cancer were submitted for testing during routine clinical care from December 20**1**  Supplemental tables

Genes (322): ABL1, ACVR1B, AKT1, AKT2, AKT3, ALK, ALOX12B, AMER1, APC, AR, ARAF, ARFRP1, ARID1A, ASXL1, ATM, ATR, ATRX, AURKA, AURKB, AXIN1, AXL, BAP1, BARD1, BCL2, BCL2L1, BCL2L2, BCL6, BCOR, BCORL1, BCR, BRAF, BRCA1, BRCA2, BRD4, BRIP1, BTG1, BTG2, BTK, CALR, CARD11, CASP8, CBFB, CBL, CCND1, CCND2, CCND3, CCNE1, CD22, CD274, CD70, CD74, CD79A, CD79B, CDC73, CDH1, CDK12, CDK4, CDK6, CDK8, CDKN1A, CDKN1B, CDKN2A, CDKN2B, CDKN2C, CEBPA, CHEK1, CHEK2, CIC, CREBBP, CRKL, CSF1R, CSF3R, CTCF, CTNNA1, CTNNB1, CUL3, CUL4A, CXCR4, CYP17A1, DAXX, DDR1, DDR2, DIS3, DNMT3A, DOT1L, EED, EGFR, EMSY, EP300, EPHA3, EPHB1, EPHB4, ERBB2, ERBB3, ERBB4, ERCC4, ERG, ERRFI1, ESR1, ETV4, ETV5, ETV6, EWSR1, EZH2, EZR, FANCA, FANCC, FANCG, FANCL, FAS, FBXW7, FGF10, FGF12, FGF14, FGF19, FGF23, FGF3, FGF4, FGF6, FGFR1, FGFR2, FGFR3, FGFR4, FH, FLCN, FLT1, FLT3, FOXL2, FUBP1, GABRA6, GATA3, GATA4, GATA6, GID4, GNA11, GNA13, GNAQ, GNAS, GRM3, GSK3B, H3-3A, HDAC1, HGF, HNF1A, HRAS, HSD3B1, ID3, IDH1, IDH2, IGF1R, IKBKE, IKZF1, INPP4B, IRF2, IRF4, IRS2, JAK1, JAK2, JAK3, JUN, KDM5A, KDM5C, KDM6A, KDR, KEAP1, KEL, KIT, KLHL6, KMT2A, KRAS, LTK, LYN, MAF, MAP2K1, MAP2K2, MAP2K4, MAP3K1, MAP3K13, MAPK1, MCL1, MDM2, MDM4, MED12, MEF2B, MEN1, MERTK, MET, MITF, MKNK1, MLH1, MPL, MRE11, MSH2, MSH3, MSH6, MST1R, MTAP, MTOR, MUTYH, MYB, MYC, MYCL, MYCN, MYD88, NBN, NF1, NF2, NFE2L2, NFKBIA, NKX2-1, NOTCH1, NOTCH2, NOTCH3, NPM1, NRAS, NSD2, NSD3, NT5C2, NTRK1, NTRK2, NTRK3, NUTM1, P2RY8, PALB2, PARP1, PARP2, PARP3, PAX5, PBRM1, PDCD1, PDCD1LG2, PDGFRA, PDGFRB, PDK1, PIK3C2B, PIK3C2G, PIK3CA, PIK3CB, PIK3R1, PIM1, PMS2, POLD1, POLE, PPARG, PPP2R1A, PPP2R2A, PRDM1, PRKAR1A, PRKCI, PRKN, PTCH1, PTEN, PTPN11, PTPRO, QKI, RAC1, RAD21, RAD51, RAD51B, RAD51C, RAD51D, RAD52, RAD54L, RAF1, RARA, RB1, RBM10, REL, RET, RICTOR, RNF43, ROS1, RPTOR, RSPO2, SDC4, SDHA, SDHB, SDHC, SDHD, SETD2, SF3B1, SGK1, SLC34A2, SMAD2, SMAD4, SMARCA4, SMARCB1, SMO, SNCAIP, SOCS1, SOX2, SOX9, SPEN, SPOP, SRC, STAG2, STAT3, STK11, SUFU, SYK, TBX3, TEK, TENT5C, TERT, TET2, TGFBR2, TIPARP, TMPRSS2, TNFAIP3, TNFRSF14, TP53, TSC1, TSC2, TYRO3, U2AF1, VEGFA, VHL, WT1, XPO1, XRCC2, ZNF217, ZNF703
Column: 41698_2022_334_MOESM2_ESM.xlsx-Supplemental_Table_18-Unnamed_1; 41698_2022_334_MOESM2_ESM.xlsx-Supplemental_Table_18-Unnamed_5
Caption: adult patients with cancer were submitted for testing during routine clinical care from December 20**1**  Supplemental tables

Genes (402): ABL1, ACTB, ADGRA2, AKT1, AKT2, AKT3, ALK, AMER1, APC, APH1A, AR, ARAF, ARFRP1, ARHGAP26, ARID1A, ARID2, ASMTL, ASXL1, ATM, ATR, ATRX, AURKA, AURKB, AXIN1, AXL, B2M, BAP1, BARD1, BCL10, BCL11B, BCL2, BCL2L2, BCL6, BCL7A, BCOR, BCORL1, BIRC3, BLM, BRAF, BRCA1, BRCA2, BRD4, BRIP1, BRSK1, BTG2, BTK, BTLA, CAD, CARD11, CBFB, CBL, CCN6, CCND1, CCND2, CCND3, CCNE1, CCT6B, CD22, CD274, CD36, CD58, CD70, CD79A, CD79B, CDC50A, CDC73, CDH1, CDK12, CDK4, CDK6, CDK8, CDKN1B, CDKN2A, CDKN2B, CDKN2C, CEBPA, CHD2, CHEK1, CHEK2, CIC, CIITA, CILK1, CKS1B, CPS1, CREBBP, CRKL, CRLF2, CSF1R, CSF3R, CTCF, CTNNA1, CTNNB1, CUX1, CXCR4, DAXX, DDR2, DDX3X, DNM2, DNMT3A, DOT1L, DTX1, DUSP2, DUSP9, EBF1, ECT2L, EED, EGFR, ELP2, EMSY, EP300, EPHA3, EPHA5, EPHA7, EPHB1, ERBB2, ERBB3, ERBB4, ERG, ESR1, ETS1, ETV6, EXOSC6, EZH2, FAF1, FANCA, FANCC, FANCD2, FANCE, FANCF, FANCG, FANCL, FAS, FBXO11, FBXO31, FBXW7, FGF10, FGF14, FGF19, FGF23, FGF3, FGF4, FGF6, FGFR1, FGFR2, FGFR3, FGFR4, FHIT, FLCN, FLT1, FLT3, FLT4, FLYWCH1, FOXL2, FOXO1, FOXO3, FOXP1, FRS2, GADD45B, GATA1, GATA2, GATA3, GID4, GNA11, GNA12, GNA13, GNAQ, GNAS, GRIN2A, GSK3B, GTSE1, H1-2, H1-3, H1-4, H2AC11, H2AC16, H2AC17, H2AC6, H2BC11, H2BC12, H2BC17, H3C2, HDAC1, HDAC4, HDAC7, HGF, HNF1A, HRAS, HSP90AA1, ID3, IDH1, IDH2, IGF1R, IKBKE, IKZF1, IKZF2, IKZF3, IL7R, INHBA, INPP4B, INPP5D, IRF1, IRF4, IRF8, IRS2, JAK1, JAK2, JAK3, JARID2, JUN, KAT6A, KDM2B, KDM4C, KDM5A, KDM5C, KDM6A, KDR, KEAP1, KIT, KLHL6, KMT2A, KMT2C, KRAS, LEF1, LRP1B, LRRK2, MAF, MAFB, MAGED1, MALT1, MAP2K1, MAP2K2, MAP2K4, MAP3K1, MAP3K14, MAP3K6, MAP3K7, MAPK1, MCL1, MDM2, MDM4, MED12, MEF2B, MEF2C, MEN1, MET, MIB1, MITF, MKI67, MLH1, MPL, MRE11, MSH2, MSH3, MSH6, MTOR, MUTYH, MYC, MYCL, MYCN, MYD88, MYO18A, NCOR2, NCSTN, NF1, NF2, NFE2L2, NFKBIA, NKX2-1, NOD1, NOTCH1, NOTCH2, NPM1, NRAS, NSD2, NT5C2, NTRK1, NTRK2, NTRK3, NUP93, NUP98, P2RY8, PAG1, PAK3, PALB2, PASK, PAX5, PBRM1, PC, PCBP1, PCLO, PDCD1, PDCD11, PDCD1LG2, PDGFRA, PDGFRB, PDK1, PHF6, PIK3CA, PIK3CG, PIK3R1, PIK3R2, PIM1, PLCG2, POT1, PPP2R1A, PRDM1, PRKAR1A, PRKDC, PRSS8, PTCH1, PTEN, PTPN11, PTPN2, PTPN6, PTPRO, RAD21, RAD50, RAD51, RAF1, RARA, RASGEF1A, RB1, RELN, RET, RHOA, RICTOR, RNF43, ROS1, RPTOR, RUNX1, S1PR2, SDHA, SDHB, SDHC, SDHD, SERP2, SETBP1, SETD2, SF3B1, SGK1, SMAD2, SMAD4, SMARCA1, SMARCA4, SMARCB1, SMC1A, SMC3, SMO, SOCS1, SOCS2, SOCS3, SOX10, SOX2, SPEN, SPOP, SRC, SRSF2, STAG2, STAT3, STAT4, STAT5A, STAT5B, STAT6, STK11, SUFU, SUZ12, TAF1, TBL1XR1, TCF3, TCL1A, TENT5C, TET2, TGFBR2, TLL2, TNFAIP3, TNFRSF11A, TNFRSF14, TNFRSF17, TOP1, TP53, TP63, TRAF2, TRAF3, TRAF5, TSC1, TSC2, TSHR, TUSC3, TYK2, U2AF1, U2AF2, VHL, WDR90, WT1, XBP1, XPO1, YY1AP1, ZMYM3, ZNF217, ZNF24, ZNF703, ZRSR2
Column: 41698_2022_334_MOESM2_ESM.xlsx-Supplemental_Table_18-Unnamed_2
Caption: adult patients with cancer were submitted for testing during routine clinical care from December 20**1**  Supplemental tables

Genes (62): ABL1, AKT1, ALK, ARAF, BRAF, BRCA1, BRCA2, BTK, CCND1, CD274, CDH1, CDK4, CDK6, CDKN2A, CRKL, CTNNB1, DDR2, EGFR, ERBB2, ERRFI1, ESR1, EZH2, FGFR1, FGFR2, FGFR3, FLT3, FOXL2, GNA11, GNAQ, GNAS, HRAS, IDH1, IDH2, JAK2, JAK3, KIT, KRAS, MAP2K1, MAP2K2, MDM2, MET, MPL, MTOR, MYC, MYCN, MYD88, NF1, NPM1, NRAS, PDCD1LG2, PDGFRA, PDGFRB, PIK3CA, PTEN, PTPN11, RAF1, RET, ROS1, SMO, TERT, TP53, VEGFA
Column: 41698_2022_334_MOESM2_ESM.xlsx-Supplemental_Table_18-Unnamed_3
Caption: adult patients with cancer were submitted for testing during routine clinical care from December 20**1**  Supplemental tables

Genes (70): ABL1, AKT1, ALK, APC, AR, ARAF, ATM, BRAF, BRCA1, BRCA2, BTK, CCND1, CD274, CDH1, CDK12, CDK4, CDK6, CDKN2A, CHEK2, CRKL, CTNNB1, DDR2, EGFR, ERBB2, ERRFI1, ESR1, EZH2, FGFR1, FGFR2, FGFR3, FLT3, FOXL2, GNA11, GNAQ, GNAS, HRAS, IDH1, IDH2, JAK2, JAK3, KIT, KRAS, MAP2K1, MAP2K2, MDM2, MET, MPL, MTOR, MYC, MYCN, MYD88, NF1, NPM1, NRAS, PALB2, PDCD1LG2, PDGFRA, PDGFRB, PIK3CA, PTEN, PTPN11, RAF1, RB1, RET, ROS1, SMO, STK11, TERT, TP53, VEGFA
Column: 41698_2022_334_MOESM2_ESM.xlsx-Supplemental_Table_18-Unnamed_4
Caption: adult patients with cancer were submitted for testing during routine clinical care from December 20**1**  Supplemental tables

Paper: PMC9734185
